Paper: PMC7385659
Source: Rummagene, which extracts columns of genes from supplementary tables. Genes are given as human symbols even where the study used another organism, and not in the table's order.

Column: 41419_2020_2796_MOESM9_ESM.xlsx-Table_S3_shee1-Unnamed_1
Caption: and we obtained 551 SH3PXD2A-AS1–protein interactions, including 218 transcription factors (TFs) (Fig. 1f, Table **S3**)  Supplementary Table S3
Genes (539): ABT1, ADARB1, AEN, AGGF1, AIMP1, AKAP17A, AKAP8, AKAP8L, ALYREF, ANXA1, ARNT2, ASCL2, ATF1, ATF3, ATF5, ATF6, BANF1, BARX2, BATF, BATF2, BATF3, BEX1, BTG2, BUD31, C1D, CALCOCO1, CARF, CARHSP1, CBFB, CCNT1, CDKN2A, CEBPD, CEBPG, CENPW, CENPX, CETN2, CGGBP1, CHRAC1, CHTF8, CIRBP, CITED2, CMSS1, CNBP, CNOT8, CPEB4, CPSF3, CPSF4, CREBL2, CRIP1, CSNK2B, CSTF3, CTCF, CTNNBIP1, CXXC1, CYTL1, DBF4, DDIT3, DDX1, DDX17, DDX18, DDX43, DDX50, DDX51, DFFB, DHFR, DIMT1, DLX3, DLX6, DNAJC17, DNASE1L1, DNASE1L3, DPPA2, DPRX, DR1, DRAP1, DUS3L, DVL2, E2F6, EDF1, EEF1AKMT1, EEF1D, EEF2K, EIF1AD, EIF1AX, EIF3G, EIF4E, EIF5A, EIF5A2, ELF4, ELF5, ENDOG, ERCC6L2, ERI2, ESRP1, EXOSC1, EXOSC2, EXOSC3, EXOSC7, EXOSC8, EZH2, FAAP24, FOSL1, FOXK1, FOXP1, FOXP4, FXR2, FZD1, GAR1, GAS6, GTF2A2, GTF2H5, H1-0, H1-10, H1-2, H1-6, H2AC11, H2AC12, H2AC15, H2AC17, H2AC18, H2AC19, H2AC20, H2AC21, H2AC25, H2AC6, H2AC8, H2AJ, H2AX, H2AZ1, H2AZ2, H2BC11, H2BC12, H2BC12L, H2BC17, H2BC18, H2BC21, H2BC26, H2BC5, H3-3A, H3-3B, H3C10, H3C12, H3C13, H3C14, H3C15, H3C6, H4C1, H4C11, H4C12, H4C14, H4C15, H4C16, H4C2, H4C3, H4C4, H4C5, H4C6, H4C8, H4C9, HEMK1, HEMK2, HES1, HES2, HES4, HEY1, HHEX, HIF3A, HJURP, HLF, HMGA1, HMGB2, HMGB3, HMGN1, HMGN2, HMGN3, HMGN4, HNRNPA0, HNRNPA1L2, HNRNPH3, HOPX, HOXA11, ID1, ID2, ID3, IGF1, IL6, IMP3, ING2, IRF5, ISG20, ISG20L2, JDP2, JUNB, JUND, JUP, KHSRP, KIF22, KIF2C, KLF13, KLF6, KLF7, KRABD4, KRABD5, LARP4B, LBX2, LHFPL6, LIN54, LMO2, LMO4, LSM1, LSM10, LSM2, LSM3, LSM4, LSM5, LSM6, LSM7, LSM8, LTF, LYL1, MAFF, MAFG, MAFK, MAGOH, MAGOHB, MAX, MBD3, MCM5, MCTS1, METTL1, METTL5, MGMT, MISO1, MLX, MND1, MPG, MPHOSPH6, MRPL12, MRPL18, MRPL21, MRPL23, MRPS17, MSC, MSRB2, MSX1, MTIF2, MTIF3, MXD3, MXD4, MZF1, NABP1, NABP2, NACA, NANOS1, NAT14, NCBP2, NEIL2, NFAM1, NFE2L3, NFYA, NFYB, NHEJ1, NHP2, NIFK, NIP7, NKRF, NME1, NOL12, NOLC1, NPM3, NTHL1, NUCLEOLIN, NUDT16, NUFIP2, OAS2, OOEP, ORC3, OSR1, OVOL1, PABPC4, PAPOLA, PAPOLG, PARK7, PARP12, PATZ1, PDCD5, PEG10, PFDN1, PHB1, PHF5A, PIAS1, PIN4, PMS2, PNN, POLE3, POLE4, POLI, POLR1C, POLR1H, POLR2C, POLR2E, POLR2F, POLR2G, POLR2H, POLR2I, POLR2J, POLR2J3, POLR2K, POLR2L, POLR3F, POLR3H, POLR3K, POU2F1, POU6F2, PPIE, PQBP1, PRDX5, PRKRA, PRKRIP1, PSMA1, PSMC3IP, PTCD3, PTTG1, PUM3, PURB, PUS7, PUSL1, PYM1, R3HDM4, RABGEF1, RAD1, RAD51, RAD54L, RAMAC, RBM18, RBM3, RBM7, RBPMS, RBPMS2, RECQL, RFX2, RFXANK, RFXAP, RGCC, RMI2, RNASE1, RNASE10, RNASE4, RNASE6, RNASE7, RNASEH1, RNASEL, RNF11, RNF4, RNF6, RPA2, RPA3, RPL10A, RPL11, RPL12, RPL15, RPL18, RPL18A, RPL19, RPL21, RPL22, RPL23A, RPL24, RPL26, RPL27A, RPL28, RPL29, RPL30, RPL31, RPL34, RPL35A, RPL37, RPL38, RPL7A, RPL9, RPLP1, RPLP2, RPP14, RPP25, RPP25L, RPS11, RPS15, RPS15A, RPS16, RPS18, RPS19, RPS2, RPS20, RPS25, RPS27, RPS7, RPS9, RRP7A, RTF1, SAP30L, SARNP, SCAND1, SCMH1, SCX, SET, SF3B6, SIX5, SKI, SLBP, SLIRP, SMN1, SMN2, SMUG1, SNAI2, SNRNP27, SNRPA, SNRPC, SNRPD1, SNRPD3, SNRPE, SNRPF, SNRPG, SNU13, SP110, SPAG7, SPATA24, SPI1, SREK1IP1, SRP14, SRP19, SRP72, SRP9, SRSF3, SRSF5, SRSF8, SRXN1, SSBP1, SSRP1, STAT4, SUB1, SUMO1, SUPT4H1, SUZ12, TAF11, TAF12, TAF13, TAF1D, TAF7, TBK1, TBPL1, TBX2, TBX3, TCEAL1, TCEANC2, TCF12, TCF15, TCF25, TEF, TEN1, THAP8, THOC5, THOC6, THOC7, TMEM18, TMPO, TP63, TRA2A, TRA2B, TREX2, TRIM32, TRMT1L, TRNAU1AP, TSC22D3, TSEN34, TSNAX, TWIST2, TWNK, TXN, U2AF1, UBE2I, UNKL, USF1, WRNIP1, XBP1, XCL1, XPA, XRCC2, XRCC3, XRCC5, ZBED11, ZBED5, ZBTB1, ZBTB20, ZBTB33, ZBTB48, ZC3H14, ZCCHC10, ZCCHC9, ZCRB1, ZFAND5, ZFAND6, ZFP36L1, ZFPL1, ZGLP1, ZMAT3, ZMAT5, ZNF146, ZNF175, ZNF235, ZNF267, ZNF280C, ZNF32, ZNF366, ZNF418, ZNF429, ZNF444, ZNF510, ZNF511, ZNF524, ZNF525, ZNF526, ZNF551, ZNF576, ZNF593, ZNF600, ZNF664, ZNF688, ZNF7, ZNF700, ZNF703, ZNF710, ZNF738, ZNF740, ZNF750, ZNF75A, ZNF783, ZNF84, ZNF844, ZNF853

Column: 41419_2020_2796_MOESM9_ESM.xlsx-Table_S3_shee2-Table_S3_SH3PXD2A-AS1-TF-target_hierarchical_network
Caption: and we obtained 551 SH3PXD2A-AS1–protein interactions, including 218 transcription factors (TFs) (Fig. 1f, Table **S3**)  Supplementary Table S3
Genes (215): ABT1, ADARB1, AIMP1, AKAP8L, ALYREF, ARNT2, ASCL2, ATF1, ATF3, ATF5, ATF6, BARX2, BATF, BATF3, BTG2, CARHSP1, CBFB, CDKN2A, CEBPD, CEBPG, CIRBP, CITED2, CNBP, CNOT8, CPEB4, CPSF4, CSTF3, CTCF, CTNNBIP1, CXXC1, DBF4, DDIT3, DDX1, DDX17, DDX18, DDX50, DDX51, DLX3, DLX6, DPRX, DR1, DRAP1, DUS3L, E2F6, EDF1, EIF1AX, EIF5A, EIF5A2, ELF4, ELF5, ESRP1, EZH2, FOSL1, FOXK1, FOXP1, FXR2, GTF2A2, H1-10, H2AC18, H2AC6, H2AX, H2AZ1, H2AZ2, H2BC12, H2BC12L, H2BC21, H2BC5, H3-3A, HES1, HEY1, HHEX, HIF3A, HLF, HMGA1, HMGB2, HMGB3, HMGN1, HMGN3, HNRNPH3, HOPX, HOXA11, ID1, ID2, ID3, ING2, IRF5, ISG20L2, JDP2, JUNB, JUND, KHSRP, KLF13, KLF6, KLF7, LARP4B, LBX2, LMO2, LMO4, LTF, LYL1, MAFF, MAFG, MAFK, MAX, MBD3, MCM5, MGMT, MLX, MRPL23, MRPS17, MSC, MSX1, MXD3, MXD4, MZF1, NAT14, NCBP2, NFE2L3, NFYA, NFYB, NIFK, NOLC1, NUCLEOLIN, OSR1, PABPC4, PATZ1, PIAS1, POLE3, POLE4, POLR1H, POLR2E, POLR2G, POLR2I, POLR2L, POLR3K, POU2F1, POU6F2, PPIE, PQBP1, PRKRA, PTTG1, RAD51, RAD54L, RBM18, RBPMS, RECQL, RFX2, RFXANK, RFXAP, RNASE7, RNASEH1, RNF6, RPA3, RPL23A, RPS11, SCAND1, SCMH1, SIX5, SKI, SNAI2, SNRPA, SP110, SPAG7, SPI1, SRP72, SRSF3, SRSF5, SSBP1, SSRP1, STAT4, SUZ12, TAF11, TAF13, TAF7, TBPL1, TBX2, TBX3, TCEANC2, TCF12, TCF15, TEF, THOC6, TP63, TRA2B, TREX2, TRIM32, TSC22D3, TWIST2, U2AF1, USF1, WRNIP1, XBP1, XRCC5, ZBTB1, ZBTB20, ZBTB33, ZCCHC10, ZFP36L1, ZMAT3, ZMAT5, ZNF146, ZNF175, ZNF267, ZNF32, ZNF444, ZNF511, ZNF524, ZNF551, ZNF593, ZNF664, ZNF710, ZNF740, ZNF750, ZNF75A, ZNF84

Column: 41419_2020_2796_MOESM10_ESM.xlsx-Table_S4-Table_S4_SH3PXD2A-AS1-binding_proteins_detected_by_Mass_Spectrometry_The_proteins_in_red_are_the_transcription_factors
Caption: identified 93 proteins binding to SH3PXD2A-AS1, including 13 TFs (Fig. 4c, Fig. S2B, Table **S4**)  Supplementary Table S4
Genes (50): ABCC5, ABCD2, ADCY1, ADCY5, ANXA1, ANXA2, APOE, BUD13, CENPF, CEP89, CLIP1, CSE1L, CTCF, DDX41, DDX54, DHX37, DOCK8, DSG1, GLYR1, H2AJ, H2AX, HERC2, HNRNPM, KANK2, KCTD3, KEAP1, LMNB1, LMNB2, LMO7, MAST4, MFAP1, MUC19, MYO1C, NUTM1, PABPN1, PAMR1, PLCB2, PLIN1, PWP1, RFC1, ROCK1, ROS1, RPGR, SMG6, SPEN, SPTLC2, TDRKH, TUT4, UNC5D, UTP18

Column: 41419_2020_2796_MOESM11_ESM.xlsx-Table_S5_sheet1-Table_S5_The_3_836_targets_of_SH3PXD2A-AS1-binding_TFs_RNA-pulldown_collected_from_databases; 41419_2020_2796_MOESM11_ESM.xlsx-Table_S5_sheet4-Table_S5_The_3_836_targets_of_SH3PXD2A-AS1-binding_TFs_RNA-pulldown_collected_from_databases
Caption: By searching databases TRED40, ITFP41, ENCODE42, Neph201243, TRRUST244, and Marbach201645 (Table **S5**)  Supplementary Table S5
Genes (13): CLIP1, CTCF, DDX41, DDX54, DHX37, KCTD3, LMO7, MYO1C, PWP1, RFC1, TDRKH, TUT4, UTP18

Column: 41419_2020_2796_MOESM11_ESM.xlsx-Table_S5_sheet2-Table_S5_The_3_836_targets_of_SH3PXD2A-AS1-binding_TFs_RNA-pulldown_collected_from_databases
Caption: By searching databases TRED40, ITFP41, ENCODE42, Neph201243, TRRUST244, and Marbach201645 (Table **S5**)  Supplementary Table S5
Genes (9): CLIP1, CTCF, DDX41, DDX54, DHX37, LMO7, PWP1, TDRKH, UTP18

Column: 41419_2020_2796_MOESM11_ESM.xlsx-Table_S5_sheet2-Unnamed_1
Caption: By searching databases TRED40, ITFP41, ENCODE42, Neph201243, TRRUST244, and Marbach201645 (Table **S5**)  Supplementary Table S5
Genes (748): AACS, ABCD3, ABCG1, ACAD9, ACBD4, ACBD6, ACOT4, ACTN1, ACTR2, ACTR3, ADAM33, ADAMTSL4, ADCY6, ADCY7, ADD1, ADGRG1, ADHFE1, ADIPOR2, ADNP, ADORA2A, ADPRS, ADRA2A, AHNAK, AHR, AK4, ALG5, ALKBH5, ALS2CL, AMOTL2, ANGPTL2, ANGPTL4, ANKDD1A, ANKRD11, ANKRD37, ANKRD6, ANP32E, ANTXR1, ANXA11, AP2B1, AP5S1, APBB3, APLN, APLP2, APP, ARHGAP30, ARHGAP31, ARHGEF15, ARHGEF7, ARID3A, ARID3B, ARL16, ARL2BP, ARMC5, ARMH4, ARNT2, ARPC5, ARSB, ARTN, ASAP2, ASB16, ASNSD1, ATG16L2, ATG4D, ATL2, ATMIN, ATP6V0D1, ATP6V0E1, ATP6V1B2, ATP6V1C2, ATP6V1D, ATP7A, ATP9B, ATXN1L, B3GNT2, B4GAT1, BANF1, BCAR3, BCAT2, BCCIP, BCL10, BCL6, BCL7C, BCORL1, BHLHE40, BICRAL, BIN3, BLOC1S6, BORCS5, BRAF, BRCA1, BSG, BTBD3, BTD, BUB1B, C18orf32, C2CD2L, C6orf89, C8orf58, CACNA1A, CACYBP, CADM3, CADPS2, CALR, CAMLG, CAPZA2, CARMIL1, CBFB, CBX6, CBY1, CCAR2, CCDC127, CCDC28A, CCDC57, CCND1, CCND2, CCNG2, CCPG1, CCR7, CD2BP2, CD300LG, CD63, CD84, CDK9, CDKN1B, CEBPA, CEBPG, CENATAC, CEP41, CEP72, CERS6, CES2, CES4A, CFAP263, CFAP54, CFD, CGB3, CGB7, CHCHD1, CHI3L2, CHLSN, CHMP4B, CIMAP3, CISH, CITED2, CKS1B, CKS2, CLDN1, CLMB, CLPX, CNIH4, CNN3, CNNM4, CNTROB, COG3, COL17A1, COL27A1, COLEC12, COX4I1, CPNE1, CPXM2, CRAMP1, CRKL, CSAD, CSF2RB, CSNK2A2, CSRP2, CST6, CTBP2, CTSB, CTSK, CTU1, CUTA, CUX1, CX3CR1, CYBB, CYFIP2, CYGB, CYP11A1, CYP4V2, DAD1, DCAF5, DCUN1D3, DDR1, DEAF1, DEDD2, DENND4A, DGKA, DGUOK, DIAPH1, DIMT1, DLG3, DLX5, DMAP1, DNAJC8, DNASE2, DNM1, DNM2, DNMT3A, DPH3, DPM1, DPP7, DRG2, DTNB, DUSP1, DUSP5, DXO, DYNLL1, E2F8, EAF1, ECM1, EDEM2, EDF1, EDNRB, EEF1B2, EFHC1, EFHD1, EFNB1, EGFR, EIF1AD, EIF4EBP2, ELF4, ENG, ENO1, EOLA1, EPHB3, EPS15L1, ERCC1, ERGIC1, ERGIC3, ERLIN1, ERO1A, ERP29, ETS2, EVL, EZR, F11R, FAM47E, FANCA, FBXL17, FBXL8, FBXO34, FBXO45, FBXO6, FBXO9, FCHO2, FCHSD2, FDX2, FEM1A, FEM1C, FEZ2, FGD6, FKBP8, FKBP9, FKBPL, FNBP1L, FNTB, FOLR2, FOXJ2, FPGS, FSTL3, FTH1, FXN, FYN, G6PC3, GALK1, GAS2L1, GATA1, GBE1, GBP1, GCH1, GCLM, GDI2, GEMIN4, GGCX, GLE1, GLIS3, GLMP, GLRX3, GNAI3, GNB1, GOLPH3L, GORASP2, GOSR1, GPAT4, GPNMB, GRAMD1A, GRAMD1B, GRAMD1C, GRHL1, GRN, GSTM3, GSTZ1, GTF2I, H2AC17, H2AC6, H2AZ1, H3C12, H4C8, HAAO, HACD2, HADHA, HAUS7, HAX1, HDAC1, HDAC5, HDAC8, HDGF, HECTD3, HEG1, HINT3, HMCN1, HMGN1, HNRNPC, HNRNPF, HOMER3, HPCAL1, HPS3, HS1BP3, HSPA2, HSPA8, HYCC1, ICAM1, ICMT, IGBP1, IGF2R, IGFBP5, IGSF8, IL17RC, IL6R, ILF2, IMMT, IMPDH2, ING5, INPP5B, IQGAP3, IRAG1, IRAK2, IRF2BP1, IRF3, IRF7, IRS1, ISLR, IST1, ITPKB, ITPR3, JHY, JTB, JUP, KCNA7, KCTD11, KDM3A, KEAP1, KIAA0513, KIFC3, KIT, KLC2, KLF11, KLF4, KLHL42, KMT2E, KYAT1, LAMA4, LAMC1, LANCL2, LAS1L, LBH, LDAF1, LDLR, LGI4, LHFPL2, LMBR1L, LMBRD1, LMCD1, LOXL1, LRP3, LRRC32, LRRC8A, LSP1, LSS, LTB4R, LTBP2, LTF, LYN, LYPLA2, LYRM1, MAN1B1, MAP1LC3C, MAP2K1, MAPK8, MAPKAPK2, MASP1, MAX, MBD2, MCL1, MED13L, MED31, MED4, MELK, METTL14, METTL25B, METTL6, MFHAS1, MGRN1, MICAL3, MINPP1, MLLT1, MLLT6, MMP1, MMP14, MMP15, MMP23B, MORF4L1, MPDU1, MRPL14, MRPS14, MSRB1, MTFP1, MTHFD1L, MTMR6, MTX1, MX1, MXI1, MYLK, MYO9A, NAA20, NAV2, NAXD, NBPF10, NBPF3, NCF4, NCKIPSD, NCOA4, NCSTN, NDRG1, NECAP2, NEDD8, NEURL1B, NFATC2IP, NFATC4, NFE2L2, NFIL3, NFKB1, NFYB, NHERF2, NHSL3, NIPSNAP2, NMT2, NOB1, NOL10, NPEPPS, NPM1, NR2C1, NRBP1, NRSN2, NTMT1, NTN1, NUP88, NVL, OCRL, OPTN, OST4, OSTM1, P4HA1, P4HA2, PACS1, PAIP2, PARD6B, PARP15, PATJ, PCCB, PDCD4, PDIA4, PDIA5, PDLIM2, PDZRN3, PEA15, PHAF1, PHF5A, PHF7, PHYHIP, PIGN, PIGX, PIK3AP1, PIP5K1C, PJA1, PLCB3, PLEKHA2, PLPP6, PLXNC1, PNKD, POFUT4, POLR2A, POLR2C, POLR2J, POMP, PPIF, PPIL4, PPP1R15A, PPP2CB, PRKAB2, PROCR, PROSER2, PRPF40B, PRRG1, PRSS12, PRXL2A, PSME1, PTBP3, PTGDS, PTGES, PTGES3, PTPN3, PTPRU, PTRH2, PYROXD2, RAB15, RAB17, RAB33B, RAB3IL1, RAB8A, RANBP3, RAP1A, RAP2C, RARRES1, RASD1, RBFOX2, RELB, REX1BD, REXO1, RFX2, RHBDD3, RHOA, RHOU, RIOK1, RNASEH2C, RNF168, RNPS1, RPA1, RPL10A, RPL12, RPL14, RPL21, RPL22L1, RPL26, RPL29, RPL32, RPL36, RPL36A, RPL36AL, RPL37, RPL38, RPL5, RPN1, RPS14, RPS16, RPS20, RPS23, RPS25, RPS27, RPS27A, RPS7, RPS8, RRAD, RSL24D1, RSRC1, RUSC2, RUVBL2, S100A6, SAFB, SAT1, SCARF2, SCN1B, SCN4B, SDHC, SEC14L1, SEC22C, SEC61G, SEMA4A, SERPING1, SETD5, SFR1, SH3BP5, SH3PXD2A, SH3PXD2B, SHROOM3, SIK2, SIRAL2, SIRT5, SLC16A3, SLC16A4, SLC17A5, SLC1A1, SLC23A2, SLC25A35, SLC26A11, SLC26A6, SLC2A8, SLC31A2, SLC37A2, SLC39A14, SLC44A3, SLC6A17, SLC6A6, SLIT3, SMAD7, SMARCA1, SMG8, SMIM12, SMIM29, SMNDC1, SMOC2, SMOX, SNRPB, SNRPD2, SNRPE, SNRPG, SNX18, SNX3, SNX33, SORBS3, SPAG4, SPATA2, SPEF2, SPIRE2, SPOUT1, SREBF1, SRGAP2, SRI, SRP14, SRSF2, SRSF5, SRSF9, SSBP2, ST13, ST6GALNAC4, STARD13, STK24, STMN1, STMN3, SUFU, SUN2, SUPT7L, SUSD6, SUV39H1, SWAP70, SYNPO2L, SYS1, SYT15, SYT7, TANK, TCF7L2, TCN2, TDP1, TERF2, TFB2M, THAP12, THOC1, THY1, TIPE1, TM2D3, TMEM101, TMEM102, TMEM107, TMEM132A, TMEM141, TMEM179B, TMEM201, TMEM208, TMEM258, TMEM259, TMEM8B, TNFRSF10D, TNFSF12, TNIP2, TNNI2, TOB2, TOE1, TOMM20, TOMM7, TOR1B, TP53BP2, TPBG, TPD52L2, TPGS1, TPRG1L, TRABD, TRAPPC12, TREM1, TREX2, TRIM35, TSLIG3C, TSPAN14, TTC33, TUFM, TUSC2, TXNDC12, U2AF2, UBA2, UBALD2, UBE2B, UBE2D2, UBE2H, UBTF, UGP2, ULK1, UQCRQ, USP28, USP54, VANGL2, VEGFA, VPS25, VWCE, WBP2, WDR33, WDR82, WFDC1, WIPF2, WRAP53, XKR6, YOD1, ZBTB1, ZBTB33, ZBTB4, ZCCHC2, ZDHHC21, ZDHHC24, ZDHHC9, ZFP36L1, ZFP62, ZFP90, ZFYVE21, ZMIZ1, ZMYND11, ZNF175, ZNF317, ZNF319, ZNF331, ZNF350, ZNF395, ZNF414, ZNF416, ZNF432, ZNF517, ZNF614, ZNF669, ZNF791, ZNRF1, ZNRF2

Column: 41419_2020_2796_MOESM11_ESM.xlsx-Table_S5_sheet3-Unnamed_1
Caption: By searching databases TRED40, ITFP41, ENCODE42, Neph201243, TRRUST244, and Marbach201645 (Table **S5**)  Supplementary Table S5
Genes (20): CHCHD1, CLIP1, CRKL, CTCF, DDX41, ERLIN1, FBXL17, GNAI3, HPS3, HSPA8, ILF2, LAS1L, MELK, NHERF2, PTRH2, PWP1, SNRPB, SNRPD2, TXNDC12, UTP18
